Paper: PMC7027158
Source: Rummagene, which extracts columns of genes from supplementary tables. Genes are given as human symbols even where the study used another organism, and not in the table's order.

Column: etm-19-03-1701.nxml--Genes
Caption: the expression levels of ACTB. The sequences of the primers used are listed in **Table I**  Primers used for PCR for the present studyACTBTNNT2TNNI3MYL7MYL2BaxBcl-2Caspase-3Caspase-8
Genes (6): TNNI3, ACTB, TNNT2, MYL2, BCL2, MYL7
